Paper: PMC6734661
Gene lists read by software from the paper's tables and supplementary files (Rummagene). Names were converted to human gene symbols, whatever the organism studied; row order is not kept.

Column: 41416_2019_444_MOESM1_ESM.docx-0-Grading
Caption: collected by questionnaire before surgical intervention. Previous studies from our group and Supplementary Table **S1**  Supplementary Figures and Tables
Genes (6): BAG6 C6orf47 CLIC1 GPANK1 MSH5 PRB3

Column: 41416_2019_444_MOESM1_ESM.docx-1-Sample_ID
Caption: collected by questionnaire before surgical intervention. Previous studies from our group and Supplementary Table **S1**  Supplementary Figures and Tables
Genes (7): KRT1 KRT10 KRT3 KRT4 KRT5 KRT7 KRT9

Column: 41416_2019_444_MOESM1_ESM.docx-4-Gene
Caption: collected by questionnaire before surgical intervention. Previous studies from our group and Supplementary Table **S1**  Supplementary Figures and Tables
Genes (6): ARG1 CD274 CD4 EBI3 HPRT1 TNF
